Source: Rummagene, which extracts columns of genes from supplementary tables. Genes are given as human symbols even where the study used another organism, and not in the table's order.

Genes (153): AKT1 ARAF ATR AXL BRAF BTK CASK CDK10 CDK11A CDK12 CDK14 CDK16 CDK17 CDK2 CDK20 CDK3 CDK5 CDK7 CDK9 CDKL5 CHEK1 CHEK2 CSF1R CSK CSNK1A1 DCLK1 DGKA DGKH EGFR EIF2AK2 EIF2AK3 ERN1 FER FES FGR GCK GRK2 GRK5 GSK3A GSK3B GUCY2C HCK ILK IPMK IRAK1 IRAK4 ITK ITPK1 ITPKA JAK1 LATS1 LATS2 LCK LRRK2 LYN MAP2K1 MAP2K3 MAP2K4 MAP2K5 MAP2K6 MAP3K10 MAP3K11 MAP3K13 MAP3K2 MAP3K20 MAP3K21 MAP3K3 MAP3K4 MAP3K5 MAP3K6 MAP4K1 MAP4K5 MAPK8 MAPK9 MARK1 MARK2 MARK3 MARK4 MAST3 MASTL MELK MET MKNK1 MLKL MST1 MST1R MYLK MYLK2 MYT1 NEK1 NEK3 NEK7 NEK8 NEK9 NIM1K NPR1 NPR2 OSR1 PAN3 PDK1 PI4KB PIK3C2B PIK3C3 PIK3CA PIK3CB PIK3CD PIKFYVE PIP4K2A PIP4K2C PKD1 PKD2 PKN1 PKN2 PLK1 PNCK PRKAA1 PRKAA2 PRKACB PRKDC PRKG1 PTK2 RIPK1 RIPK2 RIPK3 ROCK1 RPS6KB2 SGK2 SGK3 SIK3 SLK SMG1 SNRK SRC SRPK1 STK10 STK11 STK24 STK25 STK26 STK3 STK32C STK38L SYK TAOK2 TBK1 TLK1 TLK2 TNK2 TP53RK ULK1 ULK3 VRK2 ZAP70
Column: pone.0152934.s001.xls-Colon_Cancer_Kinase_Summary-Unnamed_0
Caption: set (normal adjacent tissue vs. tumor sample). The cumulative data set is presented as **S1 Table**  Colon Cancer Kinase Profiling.(XLS)  Click here for additional data file

Paper: PMC4816389
